Paper: PMC8947516
Gene lists read by software from the paper's tables and supplementary files (Rummagene). Names were converted to human gene symbols, whatever the organism studied; row order is not kept.

Column: cells-11-01030.nxml--Gene_Name
Caption: anxiety. EN selected proteins for depression and dysphoria (Table 3), and apathy and indifference (**Table 4**)  EN variable selection for individuals positive for apathy and indifference domainSLPIUBQLN2CADM2C4orf48SNCGPRKCSHAPOA4ATP1A2
Genes (8): APOA4, UBQLN2, SLPI, NICOL1, CADM2, SNCG, ATP1A2, PRKCSH

Column: cells-11-01030.nxml--Protein_Name
Genes (6): CFHR1, PRDX6, PRDX2, GOLM2, C1RL, CNTFR
